Paper: PMC7684974
Source: Rummagene, which extracts columns of genes from supplementary tables. Genes are given as human symbols even where the study used another organism, and not in the table's order.

Column: CTI2-9-e1209-s001.docx-0-Supplementary_table_1_Wilcoxon_signed-rank_test_comparing_CD4norm_cells_to_CD4hiCD38hi_cells
Caption: in Table 2. The frequency of CD4hiCD38hi T cells increased with disease severity (Figure **1**)  Click here for additional data file
Genes (76): PRF1, IL2RB, JAK1, GATA3, STAT4, KLRB1, TBX21, IL22, MAF, CXCL8, ITK, IFNG, JAK3, PRDM1, IL7R, JUNB, ADORA2A, KLF2, IL4, TGFB1, ICOS, RUNX1, GZMH, CCR7, PVRIG, BACH2, S1PR1, IL21, IL21R, CCL5, CD27, PDCD1, FASLG, CXCR6, IL18R1, STAT6, STAT5A, STAT5B, JAK2, JUN, GZMB, GNLY, IL4R, STAT1, STAT3, CCR4, IRF4, FOS, CD96, CD28, ITGA4, GZMA, FOXP3, PTGER2, SELL, IL13, CD4, CD3G, CD40LG, RUNX3, CXCR3, HAVCR2, IL10, CCL4, NFATC2, LAG3, CXCR5, LCK, IL27RA, CD69, IL2RA, CD226, TNFRSF18, TNF, CD3D, LGALS1
